Source: Rummagene, which extracts columns of genes from supplementary tables. Genes are given as human symbols even where the study used another organism, and not in the table's order.

Genes (72): ADCY3 AGBL4 ATP2A1 BCDIN3D BDNF CADM1 CADM2 CCDC171 CLIP1 CREB1 EPB41L4B ERBB4 ETS2 ETV5 FHIT FPGT-TNNI3K FTO FUBP1 GALNT10 GBE1 GNAT2 GNPDA2 GPRC5B GRID1 GRP HHIP HIF1AN HIP1 HNF4G HSD17B12 IFNGR1 ILRUN KAT8 KCNK3 LINGO2 LMX1B LRP1B MAP2K5 MC4R MTCH2 NAV1 NEGR1 NLRC3 NRXN3 NT5C2 OLFM4 PGPEP1 POC5 PRKD1 PRKN PTBP2 QPCTL RABEP1 RARB RASA2 RMC1 RPTOR SCARB2 SEC16B SLC39A8 SMG6 STXBP6 TAL1 TCF7L2 TFAP2B TLR4 TMEM18 TOMM40 TRIM66 UBE2E3 ZC3H4 ZFP64
Column: 41366_2021_846_MOESM1_ESM.docx-0-gene
Caption: a value for one of the outcomes investigated. Participant exclusion is detailed in Appendix **2.1**  Appendix

Paper: PMC8310793
